Paper: PMC11645550
Gene lists read by software from the paper's tables and supplementary files (Rummagene). Names were converted to human gene symbols, whatever the organism studied; row order is not kept.

Column: bbae624.nxml-Table_1-CHR_POS_REF_ALT
Genes (11): NTRK3, PEX26, ATP9A, ATP2B2, ATP1A3, FBRS, GSK3A, LINGO1, TNRC18, ZNF503, TTBK1

Column: bicep_supplementary_tables-2024_11_12_bbae624.xlsx-Suppl_Table_1-Gene
Genes (27): DCAF15, PPP5C, TTBK1, ATP2B2, TNRC18, UNC13A, MUC5B, ARHGAP25, SRRM2, BRD1, RBL2, HNRNPA2B1, ARID1B, ATP9A, CTR9, FBRS, FAM193A, PANK4, FAT3, MEGF9, C2CD2L, ZEB2, SON, KDM3A, SIPA1L1, ATRNL1, KLC2

Column: bicep_supplementary_tables-2024_11_12_bbae624.xlsx-Suppl_Table_2-Gene
Genes (21): TSACC, OR5K2, TLR10, KHDC1, OR1J1, OR4C16, KRT75, NEXN, TTC27, SLC6A18, ECHDC2, ZNF80, SCEL, PKN3, OR10J1, C17orf107, SMYD1, CDH15, ZACN, NRIP2, OR4C15
